Paper: PMC5066615
Gene lists read by software from the paper's tables and supplementary files (Rummagene). Names were converted to human gene symbols, whatever the organism studied; row order is not kept.

Column: supp_30.18.2093_Supplemental_Table_S2.xlsx-Sheet1-Supplemental_Table_S2_Oligonucleotides_used_for_qRT-PCR_in_this_study
Caption: Supplemental Material
Genes (8): BCL3, ZSWIM4, CXCL8, CCL7, CCL2, PHLDA1, CCL5, GAPDH

Column: supp_30.18.2093_Supplemental_Table_S1.xlsx-GR_YBX1_and_HRSP1_down_1_5_fold-Unnamed_1
Caption: Supplemental Material
Genes (120): CCL2, SUSD4, C12orf56, PIWIL2, RAET1L, OAZ3, FOXD3, CIMAP1C, ZNF425, TNNC2, FBXO27, CALHM3, MED12L, FAM78B, MTNR1A, ZMYND10, DNAH7, EPHB6, CFAP43, ZNF487, PCP2, ADGRG5, SERPINB7, SYNGR4, H2BC13, FOXD4L1, FCRLB, SLC16A4, PTPRCAP, USH1G, DYNLT2, KCNJ8, ERC2, SDS, DYSF, DCST2, C6orf163, C1orf54, RPA4, MUC12, CXCL2, COLEC10, EMILIN3, MPZ, FLRT3, MAP4K1, H3C7, RBP1, CCDC190, NFKBID, VCAN, FGF22, MATN4, MST1, PRDM8, CYP19A1, ASIC4, RGS4, FAM228B, THBS4, PRSS56, ITM2A, C4BPA, SLC17A7, TMEM178A, MAGEB6, ADTRP, IL6, TRIM15, BANK1, CKMT1B, SLC35F1, GABRB1, MSANTD1, NCCRP1, PI16, C2, RNF125, IL11, LRRC26, SI, HID1, NPW, BAIAP2L2, NCF2, CNIH2, GHR, SHC2, DNAJC28, GSTM2, SLC18A2, IER3, STAC3, C15orf62, HOXB8, BMP5, PTPRZ1, ELANE, CASTOR2, NR2E1, DLX3, INKA1, CD72, LRP2BP, VPREB3, SLC22A14, CCK, TTC9, TMEM40, BTC, CXCL8, APOL3, PTGER1, CYRIA, MYT1L, CCDC197, S1PR4, HAPLN4, KRT16, LRRC17
